Paper: PMC4201688
Gene lists read by software from the paper's tables and supplementary files (Rummagene). Names were converted to human gene symbols, whatever the organism studied; row order is not kept.

Column: 12864_2014_6557_MOESM1_ESM.xlsx-478_DEGs_in_common-Gene
Caption: samples of spleen, kidney, and liver were collected from two different families of cecropin P**1**  Additional file 1: A complete list of common DEGs of the three organs. (XLSX 47 KB)
Genes (269): ABCG2, ABHD5, ADAM17, ADAM9, ADGRE3, ADK, ADNP, ADSS1, AFF1, AGXT, AKR1A1, ANGPTL4, ANGPTL7, ANK3, ANKEF1, ANPEP, ANXA11, AP1S2, APEH, ARF6, ARID4A, ARMC1, ARPC1A, ASAP1, ATP5PB, ATP6V0A2, BBOX1, BCR, BLNK, BMAL1, BOLA1, BTBD2, C3, CA10, CALHM3, CALR, CASP8, CAV3, CBY1, CCDC178, CCDC88A, CCL16, CCR5, CCS, CD2, CD200, CD40, CERS2, CFB, CFH, CHN1, CLEC4F, CLEC4M, CLOCK, COG5, COL6A3, CORO1C, COX7A2L, COXFA4L2, CPT1A, CPT2, CPXM1, CUX1, CXXC1, CYB5R3, CYP1B1, CYP2J2, DAPK2, DBI, DDO, DDX17, DEF8, DHRS12, DHRS13, DHRS4, DLAT, DLG5, DNAH12, DNAH5, DNM2, DOCK2, DRC4, EEF2, EIF3J, EIF5, ENDOD1, ETFA, ETFDH, F9, FAABTP, FBP1, FBXL5, FCER1G, FKBP5, FOLH1, FSTL1, G6PD, GAPDH, GBP1, GCNA, GHR, GIMAP7, GLUL, GPI, GSTT1, GTF2IRD2, GXYLT2, GYG1, HP, HPGD, HSP90AA1, HSPA4, IFI44, IL13RA2, IPCEF1, ITGA10, KCNC1, KCNG2, KHDRBS1, KLF9, KLHL8, LIMD2, LIPG, LOX, LPL, LRRC20, LRRC8D, LTB4R, LYL1, LZTR1, MAP1LC3B, MAZ, MEA1, MED13, MEFV, MFAP1, MGAT1, MMADHC, MMP17, MMP2, MMP9, MRPL49, MT-ND4, MTHFD1, MTHFD2, MYL11, MYO1B, NAPG, NCAM1, NCOA4, NECAB1, NFX1, NID1, NLRC3, NR1D2, NUDT12, OGN, OLFML2B, P2RY8, PABPC4, PANX1, PBRM1, PCK1, PCMTD2, PCYT1A, PDLIM7, PEG10, PFKFB4, PGBD4, PLIN2, PLP2, PLS3, PNPLA8, POLD1, POLR2H, PPA1, PPIB, PPP1R3D, PRF1, PRKCH, PRPF6, PSMC3IP, PYGM, RAB5C, RASD1, RB1CC1, REEP5, RER1, RFC2, RGS2, RHEB, RIN2, RNF122, RPGRIP1, RPL29, RPL7, RPLP2, RPS5, SAMHD1, SCCPDH, SDC4, SEC23IP, SEC24D, SERPINH1, SETD9, SFRP1, SKA2, SLC25A22, SLC26A6, SLC27A2, SLC29A1, SLC2A4, SLC3A2, SLC6A6, SNRNP200, SPATA13, SPSB1, SREBF1, STK11IP, STMN1, STRN, STUB1, SUB1, SULT1C4, SYNCRIP, TARS1, TBC1D2B, TCF23, TCHH, TCIRG1, TCN2, TES, TFDP1, THBS2, TJP1, TM4SF4, TMEM132C, TNNT2, TPH2, TRIM25, TRIM4, TRMT2A, TSSK1B, TTC31, UBE2D2, UBE2J2, UCHL1, UGT2A1, UMOD, UQCRH, USP22, VCP, VDR, VPS33B, VPS39, VPS4B, WDR77, WT1, WWP2, XDH, XPNPEP2, ZBED5, ZNF180, ZNF41, ZNF572, ZNF613, ZNF646, ZNFX1, ZP3

Column: 12864_2014_6557_MOESM3_ESM.xlsx-Spleen-Lysosome
Caption: either statistically most significant or relevant to immune function was presented in Additional file **3**  Additional file 3: Functional gene clusters of importance and significance in each organ reported by GeneCodis and GSEA. (XLSX 37 KB)
Genes (35): ACAA2, ACADM, ACADS, ACADSB, ALDH9A1, AP1M1, AP1S1, AP1S2, AUH, CHIA, CTNS, CTSA, CTSB, CTSC, ECHS1, GALNS, GMDS, GPI, HADH, HADHB, HEXA, HEXB, HIBCH, HK1, HK2, HMGCS1, HSD17B10, HYAL1, IVD, MAN2B1, MMUT, NANP, PCCB, PPT1, UGDH

Column: 12864_2014_6557_MOESM3_ESM.xlsx-Spleen-Unnamed_3
Genes (31): ABAT, ACAT1, ACP2, ALDH2, ALDH3A2, ALDH6A1, ARSB, ASAH1, ATP6V0D1, BCKDHB, CLN5, CTSK, CTSL, CTSS, CYB5R3, DLD, EHHADH, GLB1, HADHA, HEXB, HIBADH, HMGCL, LAMP1, LIPA, MCCC1, MCCC2, NAGA, OXCT1, PCCA, PMM1, TPP1

Column: 12864_2014_6557_MOESM3_ESM.xlsx-Spleen-Unnamed_5
Genes (15): ACAD8, AOX1, AP1B1, AP3S1, ARSA, ATP6AP1, ATP6V0A4, BCAT1, BCKDHA, DBT, HEXA, IGF2R, LAMP2, LAMP3, TCIRG1

Column: 12864_2014_6557_MOESM3_ESM.xlsx-Spleen-Unnamed_10
Genes (23): ATP6AP1, ATP6V0A2, ATP6V0A4, BAG1, CALR, CAPN1, CLEC4M, CTSL, CTSS, DERL2, DNAJB12, HSP90AA1, LAMP1, LAMP2, MAN1B1, MAP3K5, NFE2L2, RAB5C, RAB7A, SEC24D, TCIRG1, UBQLN4, VCP

Column: 12864_2014_6557_MOESM3_ESM.xlsx-Liver-PPAR_signaling_pathway
Genes (33): ACAA1, ACOX1, ADPGK, ALDH3A2, ANGPTL4, CBR1, CPT1A, CYP2J2, CYP2U1, CYP7A1, DLAT, EPHX2, FBP1, GGT1, GPI, GPX1, GPX4, HKDC1, PCK1, PFKP, PLA2G10, PLA2G12A, PLA2G12B, PLA2G3, PLA2G6, PLTP, PTGES, PTGES2, SLC27A1, SLC27A2, SORBS1, TBXAS1, TPI1

Column: 12864_2014_6557_MOESM3_ESM.xlsx-Liver-Unnamed_3
Genes (11): AKR1A1, ALOX12B, ALOX5, GPX2, GPX7, LPL, LTA4H, LTC4S, PTGIS, PTGS1, PTGS2

Column: 12864_2014_6557_MOESM3_ESM.xlsx-Liver-Proteasome
Genes (25): ABHD5, ALDH3A2, APOA4, ECH1, LIPE, MTTP, PCK1, PLTP, PNPLA8, POMP, PSMA2, PSMA3, PSMA4, PSMA5, PSMA6, PSMA7, PSMB3, PSMC1, PSMC5, PSMD1, PSMD11, PSMD4, PSME3, PSME4, SLC27A1

Column: 12864_2014_6557_MOESM3_ESM.xlsx-Liver-Unnamed_8
Genes (23): ABCG1, ACOX1, BMP1, BTN3A1, PITPNB, PLCL2, PSMA1, PSMB2, PSMB4, PSMB5, PSMC3, PSMC6, PSMD13, PSMD14, PSMD2, PSMD6, PSMD7, PSMD8, PSME1, PSME2, PSMF1, SREBF1, TRPV1

Column: 12864_2014_6557_MOESM3_ESM.xlsx-Liver-Unnamed_10
Genes (6): LPL, PSMB6, PSMB7, PSMB9, PSMC2, PTGS1

Column: 12864_2014_6557_MOESM3_ESM.xlsx-Kidney-ECM_receptor_interaction
Genes (72): ANAPC10, ANAPC4, ATM, BCAR1, BUB1, BUB1B, CCNA2, CDC25B, CDC27, CDKN2B, CLDN3, CLDN4, CLIP1, COL11A1, COL1A1, COL6A1, COL6A3, CXCL12, EEF2, EIF3C, EIF3J, EIF4EBP2, EIF4G1, EIF5, EREG, ESPL1, FAU, FN1, ITGA10, ITGB1, KIF2C, KNTC1, LAMA2, MAD2L1, MAD2L2, MMP2, MMP9, NBN, NOLC1, OCLN, PABPC4, PCBP4, PIK3R1, PIN1, PPP5C, PRMT5, RAD17, RAPGEF3, RINT1, RPL10, RPL12, RPL13, RPL18A, RPL19, RPL3, RPL37, RPL5, RPL6, RPL7, RPS18, RPS8, RPS9, RPSA, RSL1D1, SMC1A, TARS1, TGFB1, THBS2, TNC, TRIAP1, VCL, ZW10

Column: 12864_2014_6557_MOESM3_ESM.xlsx-Kidney-Unnamed_3
Genes (56): ATM, CDC23, CHMP1A, CIT, CLDN1, CLDN10, CLDN18, CLDN6, COL2A1, COL4A5, COL6A2, EIF1AX, EIF4G3, EZR, ITGAV, ITGB2, ITGB5, JAM2, LAMA4, MRPL16, MRPL27, MRPS17, MRPS6, MYL11, NDC80, NEK6, PBRM1, PCBP4, PIK3CD, PLCG2, PLK1, PTK2B, RAN, RCC1, RPL17, RPL22, RPL23A, RPL7A, RPLP1, RPS17, RPS19, RPS23, RPS25, RPS29, RPS3, RPS3A, RPS5, RPS6, RPS7, SDC4, SMC3, SUGT1, TGFB1, TTK, UBA52, ZNRD2

Column: 12864_2014_6557_MOESM3_ESM.xlsx-Kidney-Unnamed_5
Genes (39): ABCF1, ANLN, BUB1B, CDC16, CENPE, DCTN3, EEF1D, GP9, GTF2H3, KIF22, MAD2L1, MRPL13, MRPS21, NBN, NEK2, NUSAP1, RINT1, RPL10A, RPL11, RPL13A, RPL21, RPL24, RPL26, RPL27A, RPL35A, RPL7, RPL8, RPL9, RPLP0, RPS11, RPS13, RPS15, RPS15A, RPS5, SMC4, TARDBP, TTN, UBA52, ZW10

Column: 12864_2014_6557_MOESM3_ESM.xlsx-Kidney-Unnamed_7
Genes (33): ANAPC11, AURKA, BIRC5, CCNA2, CDKN2B, CETN1, DCTN2, EIF2B1, KNTC1, MAD2L2, MRPL21, MRPS16, NCAPH, NUMA1, RPL14, RPL15, RPL18, RPL21, RPL23, RPL28, RPL31, RPL32, RPL36A, RPL36AL, RPL38, RPLP2, RPS12, RPS24, RPS27, TPX2, TRIAP1, TTK, UBE2C

Column: 12864_2014_6557_MOESM3_ESM.xlsx-Kidney-Unnamed_12
Genes (50): ABAT, ACY3, ADSS1, AGXT, AGXT2, ALDH3A1, ALDH3B1, ALDH4A1, ALDH5A1, ASPA, ASS1, ATRIP, BUB1B, CCNA2, CCND2, CDC6, CHEK1, CYP1A1, CYP1B1, DDO, DHDH, EPHX1, FOXN3, GFPT1, GLUD1, GOT1, GOT2, GPT2, GSTO1, GSTP1, GSTT1, GSTZ1, HUS1, ITGB5, KNTC1, MAD2L1, MAD2L2, MGST3, MYLK3, NBN, PARVB, PIK3CD, RAD1, RINT1, TRIAP1, UGT1A6, UGT1A9, UGT2A1, UGT2B17, ZW10

Column: 12864_2014_6557_MOESM3_ESM.xlsx-Kidney-Unnamed_14
Genes (27): ADSL, ADSS2, ASL, ASNS, BIRC5, CAD, CDKN2B, CPS1, FANCG, GAD1, GFPT2, GLS, GLS2, GLUL, GSTA4, GSTK1, GSTM3, MGST1, MGST2, MYL11, NAE1, NIT2, RAD9A, THBS2, TTK, UGT2A3, UGT2B15
